Source: Rummagene, which extracts columns of genes from supplementary tables. Genes are given as human symbols even where the study used another organism, and not in the table's order.

Genes (10): C4A C12orf57 C5 C2 SUPT20H PLAC8 C6 C7 C9 C3
Column: mmc1.docx-1-Site

Paper: PMC8608867
